Paper: PMC11230627
Gene lists read by software from the paper's tables and supplementary files (Rummagene). Names were converted to human gene symbols, whatever the organism studied; row order is not kept.

Column: elife-87292-fig1-data1.xlsx-Figure_1D_and_S1A-SymbolID
Genes (24): B2M, CD74, CIITA, ERAP1, HLA-A, HLA-B, HLA-C, HLA-DMA, HLA-DMB, HLA-DPA1, HLA-DPB1, HLA-DQB1, HLA-DRA, HLA-DRB1, HLA-DRB5, HLA-E, HLA-F, NLRC5, PSMB10, PSMB8, PSMB9, TAP1, TAP2, TAPBP

Column: elife-87292-fig1-data1.xlsx-Figure_1E-Fold_change_vs_DMSO_control_average
Genes (24): B2M, CD74, CIITA, ERAP1, HLA-A, HLA-B, HLA-C, HLA-DMA, HLA-DMB, HLA-DPA1, HLA-DPB1, HLA-DQA2, HLA-DRA, HLA-DRB1, HLA-DRB5, HLA-E, HLA-F, NLRC5, PSMB10, PSMB8, PSMB9, TAP1, TAP2, TAPBP

Column: elife-87292-fig1-data1.xlsx-Figure_S1B-Unnamed_2
Genes (8): B2M, HLA-A, HLA-B, HLA-C, STAT1, TAP1, TAP2, TAPBP

Column: elife-87292-fig2-data1.xlsx-Figure_2C_and_S2B-D-Unnamed_2; elife-87292-fig3-data1.xlsx-Figure_3E-Unnamed_2
Genes (6): B2M, HLA-A, HLA-B, HLA-C, TAP1, TAP2

Column: elife-87292-fig3-data1.xlsx-Figure_3D-Unnamed_2
Genes (8): B2M, CCL5, HLA-A, HLA-B, HLA-C, TAP1, TAP2, TAPBP

Column: elife-87292-fig3-data1.xlsx-Figure_3G-Unnamed_2
Genes (5): B2M, HLA-A, HLA-C, NLRC5, TAP1

Column: elife-87292-fig4-data1.xlsx-Figure_4A-Unnamed_1
Genes (17): CDK11A, CDK11B, CDK13, CDK16, CDK7, CDK9, CHUK, DCLK3, DYRK2, ERN1, HIPK4, IKBKB, MAP3K19, MAPK15, MAPK7, MYLK4, STK36

Column: elife-87292-supp2.xlsx-Genes_RT-qPCR_primer_sequences-Unnamed_2
Genes (28): B2M, CCL5, CD74, CDK9, CIITA, DHODH, ERAP1, HLA-A, HLA-B, HLA-C, HLA-DMA, HLA-DMB, HLA-DPA1, HLA-DPB1, HLA-DQA2, HLA-DRA, HLA-DRB1, HLA-DRB5, HLA-E, HLA-F, NLRC5, PSMB10, PSMB8, PSMB9, STAT1, TAP1, TAP2, TAPBP

Column: elife-87292-supp2.xlsx-Genes_RT-qPCR_primer_sequences-Unnamed_3
Genes (29): ACTB, B2M, CCL5, CD74, CDK9, CIITA, DHODH, ERAP1, HLA-A, HLA-B, HLA-C, HLA-DMA, HLA-DMB, HLA-DPA1, HLA-DPB1, HLA-DQA2, HLA-DRA, HLA-DRB1, HLA-DRB5, HLA-E, HLA-F, NLRC5, PSMB10, PSMB8, PSMB9, STAT1, TAP1, TAP2, TAPBP
